Gene lists read by software from the paper's tables and supplementary files (Rummagene). Names were converted to human gene symbols, whatever the organism studied; row order is not kept.

Genes (6): NEIL2 PDCD6 NOS2 CWC27 EGFR RGS5
Column: fonc-09-01082.nxml--Annotated_gene
Caption: In the replication analyses, eight SNPs have reached a p-value of < 0.05 (**Table 2**)  Replication results that have reached p < 0.05 in the UK Biobank cohortCWC27NEIL2RGS5PDCD6–EGFRNOS2

Paper: PMC6813571
